Paper: PMC3408345
Gene lists read by software from the paper's tables and supplementary files (Rummagene). Names were converted to human gene symbols, whatever the organism studied; row order is not kept.

Column: 1755-8794-5-27-S2.xlsx-report-GOBP_M5_txt-Genes
Caption: followed in this study. Linear model analysis of differences due to Flovent treatment revealed 1,49**2**  Additional file 2Table S2. Func_enrich_results.xlsx (Microsoft Excel XLSX) Results for KEGG pathways and GO terms functional enrichment analysis  Click here for file
Genes (11): ARX CCDC80 ERBB4 GXYLT2 KLF9 NFE2L1 PDK4 SLC19A2 SMAP2 SRD5A1 TFCP2L1

Column: 1755-8794-5-27-S5.xlsx-FDR_interferome_genes_txt-Ensembl
Caption: FDR list (17%) have been previously identified as being regulated by interferons (Additional file **5**)  Additional file 5Table S5. Interferon_regulated_genes.xlsx (Microsoft Excel XLSX) List of known interferon-regulated genes from the FDR set  Click here for file
Genes (20): ADH1B BCL6 BIRC3 BTN3A3 DAPP1 GMPR HIF3A HLA-A IFI27 IFI44 IRF9 ISG20 LMO2 PDK4 PER1 PLAAT4 RHOBTB3 SERPINB2 STARD13 SULT1E1

Column: 1755-8794-5-27-S5.xlsx-FDR_interferome_genes_txt-Symbol
Genes (20): ADH1C BCL6 BIRC3 BTN3A3 DAPP1 GMPR HIF3A HLA-A IFI27 IFI44 IRF9 ISG20 LMO2 PDK4 PER1 PLAAT4 RHOBTB3 SERPINB2 STARD13 SULT1E1

Column: 1755-8794-5-27-S4.xlsx-FDR_pscan_JASPAR-950_50_res_txt-TF_NAME
Caption: The top enriched motifs in the JASPAR database were IRF2 and IRF1 (P = **4**)  Additional file 4Table S4. Promoter analysis.xlsx (Microsoft Excel XLSX) Results from Pscan promoter enrichment analysis with JASPAR and TRANSFAC, and results from Cscan ChIP-seq analysis  Click here for file
Genes (72): ARID3A BRCA1 CEBPA CREB1 CTCF E2F1 EBF1 ELF5 ELK1 ELK4 ESR1 ESR2 ETS1 FEV FOXA1 FOXC1 FOXD1 FOXF2 FOXI1 FOXL1 FOXO3 GABPA GATA2 GATA3 HINFP HLF HNF1A HNF1B HNF4A HOXA5 INSM1 IRF1 IRF2 JUN MAX MEF2A NFATC2 NFE2L2 NFIC NFIL3 NFKB1 NFYA NHLH1 NKX3-1 NR2F1 NR3C1 NR4A2 PBX1 PLAG1 PPARG REL RELA REST RREB1 RUNX1 SOX10 SOX9 SP1 SPI1 SPIB SRF SRY STAT1 TBP TBXT TEAD1 TFAP2A TP53 USF1 YY1 ZEB1 ZNF354C

Column: 1755-8794-5-27-S1.xlsx-report-RAW_txt-Symbol
Caption: Figure **1**  Additional file 1Table S1. Stat_analysis_results.xlsx (Microsoft Excel XLSX) Lists of genes found significantly changed in the statistical analysis  Click here for file
Genes (1418): A4GALT AADAC AADAT AARS1 ABCB9 ABCC3 ABCD2 ABCD3 ABHD14A ACD ACP1 ACSBG1 ACSL1 ACSS1 ACSS2 ACTL6B ADAM10 ADAM19 ADGRA3 ADGRB1 ADGRF1 ADGRL1 ADH1C ADH7 ADHFE1 ADK ADORA3 ADRA2C ADRB2 AEBP1 AGPAT3 AGR2 AGTRAP AHCYL1 AHCYL2 AHNAK AHNAK2 AHR AIP AKAP1 AKAP6 AKAP9 AKR1A1 AKR1C1 ALDH3A2 ALDH3B1 ALDH6A1 ALMS1 ALOX15 ALPI AMDHD2 AMPD1 ANGEL1 ANGPT1 ANK3 ANKFN1 ANKH ANKRA2 ANKRD10 ANKRD35 ANKRD37 ANKRD54 ANO8 ANOS1 ANP32B ANP32E ANPEP ANXA3 AP2B1 AP2S1 AP4B1 AP5Z1 APOBEC1 APOL2 APOL3 APOL6 ARF6 ARFGAP1 ARFGAP3 ARFGEF3 ARHGAP24 ARHGAP42 ARHGAP44 ARHGAP5 ARHGEF1 ARHGEF10 ARHGEF17 ARHGEF25 ARHGEF26 ARHGEF6 ARL1 ARMC2 ARMCX3 ARPC5L ARX AS3MT ASPH ASTN2 ATAD2 ATAD5 ATF7IP ATG4B ATOH8 ATOX1 ATP12A ATP13A5 ATP5PO ATP6V0A4 ATP7B ATP8B1 ATPAF1 AUTS2 AVPI1 AZGP1 B2M B4GALT4 B4GALT5 BACC1 BACE2 BAG3 BAIAP3 BAMBI BBLN BCAR1 BCAR3 BCAS1 BCCIP BCL2L14 BCL2L15 BCL6 BCO1 BCR BDNF BECN1 BET1 BHLHE41 BIK BIN1 BIRC3 BLNK BMP2 BNIP3 BOD1L1 BPNT1 BPTF BRD9 BRF1 BROX BST1 BST2 BTBD9 BTG1 BTN3A1 BTN3A2 BTN3A3 BTNL8 BZW2 C10orf95 C11orf21 C11orf42 C17orf75 C1orf54 C1orf87 C2CD4B C6 C6orf120 CA7 CALCOCO1 CALM3 CALR CAMKK2 CAPN1 CAPN13 CAPN5 CAPN7 CARD11 CARD6 CARS1 CASP3 CASP4 CBX6 CCDC158 CCDC159 CCDC181 CCDC80 CCDC81 CCL26 CCL5 CCNE1 CCNE2 CD1C CD244 CD3D CD40 CD48 CD5 CD55 CD63 CD70 CD74 CD81 CD8A CDC14A CDC42EP5 CDC7 CDCP1 CDH11 CDH17 CDH26 CDHR3 CDKN1A CDON CEACAM1 CEACAM3 CEACAM5 CEACAM6 CEBPD CELF2 CEP126 CEP15 CEP162 CEP63 CEP68 CEP70 CEP85 CES2 CES4A CFAP157 CFAP46 CFAP70 CFAP74 CFB CFL1 CFLAR CH25H CHD3 CHIC1 CHMP4A CHMP4B CHP2 CHPT1 CHRNA6 CHST15 CHST3 CHST4 CHST9 CIAO2A CILK1 CLCA1 CLDN23 CLDN7 CLDN8 CLIC1 CLIC5 CLK4 CLN3 CLXN CMTR2 CMYA5 CNOT6L CNTROB COA4 COA6 COA8 COBL COL16A1 COL5A2 COMTD1 COQ2 COQ4 CORO2A CPEB2 CPLANE1 CRABP2 CRACR2B CREB3 CREB3L1 CREB3L4 CREBRF CRIM1 CRISP2 CRISP3 CSK CSNK1G3 CSNK2A2 CST1 CST2 CST4 CSTA CSTF2 CTNNA2 CTPS1 CTSC CTTN CWH43 CXCL1 CXCL17 CXorf58 CYB5D1 CYB5R2 CYB5R4 CYCS CYLD CYP24A1 CYP27A1 CYP2U1 CYP39A1 CYP4B1 CYP4V2 CYP4X1 CYP4Z1 DAPK2 DAPP1 DCAF12 DCAF6 DCPS DCTN2 DCUN1D4 DCXR DDA1 DDAH1 DDIT4 DDRGK1 DDX19A DDX52 DDX60 DECR1 DEPTOR DGCR2 DGLUCY DHCR24 DHRS7 DHRS9 DHX32 DHX35 DHX40 DIAPH1 DISC1 DKK4 DLL1 DMRT3 DNAH11 DNAH2 DNAH3 DNAH9 DNAJA1 DNAJB5 DNALI1 DNASE1L3 DNMBP DOCK4 DPH6 DPP4 DSC3 DSP DST DTX4 DUOX1 DUSP19 DUSP5 DYDC2 DYNLL2 DYNLRB2 DYNLT1 DYNLT3 E2F1 ECI2 ECPAS ECT2 EDN2 EEF1E1 EEIG1 EFEMP1 EFHC2 EFHD1 EFNB1 EFNB2 EFNB3 EFR3A EHD2 EID1 EIF1AX EIF2AK3 EIF3H EIF6 ELF3 ELF5 ELOVL4 ELOVL5 EMC3 EMP2 ENO1 ENPP3 ENPP5 ENTPD3 ENY2 EP300 EPB41L4A EPB41L5 EPDR1 EPSTI1 ERBB4 ERCC2 ERICH5 ERRFI1 ETAA1 ETFA ETHE1 ETS1 EVA1C EXOC6 EXOC8 EYA1 F5 FA2H FAABTP FAIM FAM107A FAM107B FAM114A2 FAM120A FAM13C FAM162A FAM204A FAM209B FAM222A FAM234B FAM241B FAM32A FAM3B FAM3D FAM50B FAM53B FAXDC2 FCER1A FCGBP FCGRT FCN3 FEN1 FGF11 FGF17 FGFBP2 FHAD1 FHIP2A FHOD3 FIBIN FKBP5 FLRT3 FMN2 FOLH1 FOLR1 FOXA3 FOXK1 FOXO1 FOXO3 FREM2 FRMD6 FSTL1 FUT8 FXYD1 FYB2 FZD4 GABRP GADD45G GALNT1 GALNT12 GALNT7 GAPDH GAS1 GATA2 GATM GBP1 GBP3 GEMIN5 GGCT GGH GGT6 GIMAP2 GIMAP5 GINS3 GK GKAP1 GLB1L3 GLDN GLI3 GLIS3 GLRX3 GLUL GMDS GMEB1 GMPR GNA14 GNE GNL3 GNMT GNPNAT1 GOLT1B GP2 GPHA2 GPR146 GPR171 GPRASP1 GPRC5B GPX2 GRAMD2A GRAMD2B GRHL1 GRIPAP1 GRP GSDMB GSDMC GSG1L GSS GTF2I GTF3A GXYLT1 GXYLT2 GYG1 GYG2 GZMM H2AJ HADH HAND2 HAPLN2 HAUS5 HCRT HDAC10 HDC HELZ2 HES1 HEY2 HIF3A HILPDA HIPK3 HIRIP3 HK1 HK2 HLA-A HLA-B HLA-C HLA-E HLA-F HLA-G HMCN2 HMGB2 HOOK1 HOXA1 HOXA13 HPCAL1 HPDL HPGD HS3ST1 HSBP1 HSD11B2 HSPA12A HYDIN IBTK IDH1 IER5L IFI16 IFI27 IFI35 IFI44 IFI44L IFIH1 IGF2BP3 IGFBP5 IL18 IL1R1 IL1R2 IL1RAP IL2 IL20RA IL27 IL33 ILRUN IMPDH2 INHBB INPP1 INPP5E INSR INSYN1 INTU IQCB1 IRF1 IRF9 IRS2 IRX3 ISG20 ITGA4 ITGB5 ITGB7 ITIH1 ITM2A ITPKC ITPRID2 IVNS1ABP JADE1 JHY KANK1 KATNAL1 KCNB1 KCNE3 KCNMA1 KCNMB2 KDM4C KDM5C KIAA0040 KIAA0753 KIF1B KIF21A KIF21B KIF3A KIF5B KLF4 KLF9 KLHDC7A KLHL26 KLHL29 KLHL32 KLHL5 KLRB1 KMT2C KPLCE KPNA1 KRT15 KRT4 KRT5 KRTAP7-1 KSR2 L3MBTL4 LAMA5 LAMP3 LAP3 LAPTM4B LARGE1 LARP1 LCK LCN12 LCN2 LENEP LGALS2 LGALS9 LHX5 LIG1 LIMA1 LMAN2 LMLN LMO2 LMO3 LMO4 LMO7 LNPEP LNX2 LONP2 LONRF2 LPIN1 LPP LRIG1 LRIG3 LRP2 LRP2BP LRRC17 LRRC2 LRRC20 LRRC40 LRRC46 LRRC4C LRRC59 LRRC8D LRRN1 LSM3 LSM7 LTBP2 LURAP1 LXN LYN LYPD6B LYSMD4 LZTR1 MACC1 MACF1 MAGED2 MAN1C1 MAN2C1 MANF MAOA MAP3K1 MAPK12 MAPK13 MAPK6 MAPKAPK2 MAPKAPK3 MAPRE2 MARCKSL1 MARVELD1 MATN3 MCC MCU MDK ME3 MEAF6 MED13L MED15 MED25 MELK MESP1 METTL1 METTL21A MGAM MGLL MGP MGST2 MICAL2 MICAL3 MICALL1 MICOS10 MID1 MIF MISP MKLN1 MKNK2 MLF2 MLH3 MLIP MLLT3 MMAA MMP2 MOB1A MOSPD1 MPC2 MPDU1 MPDZ MRC2 MREG MROH9 MRPL13 MRPL44 MRPL50 MRPS11 MRPS14 MRPS2 MRPS33 MRPS34 MRS2 MS4A8 MSH5 MSI2 MST1R MT1G MT1X MT2A MTERF1 MTR MTSS1 MTSS2 MTTP MTURN MTX3 MUC13 MUC2 MUCL1 MUSTN1 MX2 MXRA5 MYCT1 MYLK MYLK3 MYO1B MYOM1 MYRIP N4BP2L1 NAA60 NABP1 NAGLU NAT1 NAT8 NAV1 NAV2 NCOA7 NDC1 NDEL1 NDN NDNF NDRG1 NDUFA9 NDUFAF4 NDUFB3 NDUFS4 NEDD1 NEDD4L NEGR1 NEK1 NEK11 NEK6 NEURL3 NFE2L1 NFE2L2 NFIB NFKBIZ NHSL2 NIF3L1 NINL NIPSNAP3B NKD1 NLRC5 NOP9 NOS2 NOTCH4 NPLOC4 NPNT NQO1 NR2F6 NRIP1 NSF NT5DC1 NT5E NTN3 NUAK2 NUFIP1 NUMA1 NUP210L NUP93 NXF3 OAS1 OAS2 OCIAD2 ODAD3 ODF2 OGFR OPTN OR10A5 ORMDL3 OSBPL1A OSGIN1 OXR1 P2RY14 P4HA2 PAK3 PALMD PAM PANK1 PAPLN PAPSS1 PARP14 PARP9 PARVA PAXX PCBD1 PCDHB13 PCF11 PCNX1 PCSK6 PCSK7 PDE4DIP PDE6D PDGFA PDGFC PDK4 PDSS2 PER1 PER2 PEX1 PEX11A PEX12 PEX6 PFDN2 PFKFB2 PFN4 PGAP1 PGD PGP PHACTR2 PHACTR3 PHC2 PHF8 PHIP PHKB PHLDB2 PHLPP2 PIEZO2 PIGF PIGK PIK3AP1 PIK3CA PIK3R1 PIM3 PIP4P2 PIR PISD PKIB PKP2 PLA1A PLA2G12A PLA2G2D PLAAT4 PLAC8 PLAG1 PLCD3 PLCL2 PLD6 PLEKHF1 PLEKHG6 PLEKHJ1 PLOD3 PLP2 PLS1 PLSCR1 PLXNA1 PLXNB3 PM20D1 PNKP PNRC2 POLI POLQ POLR2G POLR3K POU2AF3 PPA1 PPARGC1A PPFIA4 PPIB PPL PPM1K PPP1CA PPP1R11 PPP1R16B PPP1R9A PPP4C PRDM11 PRDX1 PRDX6 PRELID2 PREP PRKAB2 PRKDC PRMT7 PRODH PRPF19 PRPF38B PRR15 PRR15L PRR18 PRR5 PRR5L PRSS16 PRSS22 PRSS23 PRSS50 PRTFDC1 PRXL2A PRXL2B PSAPL1 PSCA PSMA4 PSMB10 PSMB8 PSMC3 PSMD14 PSMD8 PSME1 PTCH1 PTGER2 PTGR1 PTK6 PTP4A1 PTPRH PUF60 PUM3 PWWP3B PXDC1 PYGB RAB11A RAB25 RAB27A RAB37 RABGGTB RALA RANBP2 RANGAP1 RARB RASIP1 RBM11 RBM27 RBM7 RBP1 RBSN RCHY1 RDH10 RECQL4 REEP4 RETREG1 REV3L RFT1 RFX2 RFX5 RGS10 RGS7BP RHBDL2 RHCG RHEBL1 RHNO1 RHOBTB3 RHOU RIC8A RICTOR RILPL1 RIMS1 RINT1 RIPOR2 RITA1 RNASE1 RNASE4 RNASEH1 RNASEL RND3 RNF10 RNF175 RNF187 ROCK2 ROM1 RORC RPIA RPL22L1 RPS6KA2 RPS6KA4 RPS6KA5 RPS6KB2 RRAGA RRBP1 RTL8A RTN4 RTN4IP1 RTP4 RWDD2B RXRA S100A14 S100A16 S100A3 S100A6 S100P SAG SAMD9 SAR1B SAT1 SCARA5 SCGB2A1 SCGB3A1 SCHIP1 SCLY SCN11A SCN4A SCNN1A SCNN1G SDCCAG8 SEC14L5 SEC22A SEC22C SEC24D SEC61A1 SEC61B SEC61G SEMA3A SENP5 SERPINA3 SERPINB2 SESN1 SF3B5 SFXN3 SGSH SH2D4A SH2D6 SH3GLB1 SHISA2 SHKBP1 SHROOM3 SHROOM4 SHTN1 SIAE SIDT1 SIGLEC9 SIK1 SIM1 SIRT2 SIT1 SIX2 SLA2 SLAMF7 SLC12A2 SLC12A7 SLC13A3 SLC13A4 SLC16A14 SLC16A6 SLC16A8 SLC16A9 SLC18A3 SLC19A2 SLC1A3 SLC1A4 SLC20A1 SLC23A1 SLC25A12 SLC25A24 SLC25A25 SLC25A27 SLC25A33 SLC25A36 SLC26A2 SLC26A6 SLC27A2 SLC29A1 SLC31A1 SLC35D2 SLC35E3 SLC37A1 SLC38A2 SLC39A4 SLC39A7 SLC45A4 SLC51A SLC66A2 SLC6A1 SLC6A13 SLC6A14 SLC6A16 SLC6A9 SLC7A1 SLC7A2 SLC7A6 SLC7A6OS SLC9A2 SLC9A8 SLCO4C1 SLFN11 SLFN13 SLITRK6 SLK SMAD1 SMAGP SMAP1 SMAP2 SMCO1 SMCR8 SMG9 SMIM15 SMIM3 SMYD3 SNF8 SNRPD1 SNRPF SNX2 SNX4 SORL1 SOX2 SOX4 SP140L SPACDR SPART SPATA12 SPDEF SPECC1 SPHK2 SPINK2 SPINK5 SPMAP2 SPMIP3 SPNS2 SPPL2C SPTB SPTSSA SPTSSB SRD5A1 SRGAP3 SRP19 SRPRB SRPX2 ST14 ST3GAL4 ST3GAL5 ST3GAL6 STAP2 STARD13 STARD3 STAT1 STEAP1 STIM2 STK31 STK33 STK38 STN1 STOX1 STPG1 STUM SULF1 SULT1E1 SULT2B1 SUMF2 SUPT3H SUPT5H SURF4 SUSD3 SYCP3 SYNE1 SYNE2 SYNGR2 SYT13 SYTL2 SZRD1 TAB2 TACC2 TAGLN2 TANGO6 TAPBP TAPBPL TAT TAX1BP1 TBC1D10C TBC1D2B TBC1D5 TBC1D7 TCEA3 TCEAL8 TCEAL9 TDRD6 TEKT2 TENT4B TENT5C TERB2 TERF2IP TFCP2L1 TFEB TGFB3 TGM2 THAP11 THBS1 THEM4 THRB THSD4 THUMPD3 TIGD7 TIMELESS TIMM10 TM6SF1 TMCC1 TMEM107 TMEM117 TMEM125 TMEM132A TMEM161B TMEM167A TMEM171 TMEM192 TMEM200A TMEM208 TMEM231 TMEM237 TMEM245 TMEM255A TMEM263 TMEM43 TMEM47 TMEM62 TMEM64 TMEM9 TMEM92 TMEM94 TMIGD2 TMPRSS4 TMT1A TMTC1 TMTC2 TMX4 TNFAIP2 TNFAIP3 TNFRSF25 TNFSF10 TNIP1 TNK1 TNPO3 TNRC6B TNS1 TNS4 TOB1 TOMM40L TOP1MT TP73 TPD52L1 TPM4 TPST2 TRAK1 TRIB1 TRIM13 TRIM22 TRIM26 TRIM31 TRIM35 TRIM36 TRIM47 TRIM52 TRIM6 TRIM7 TRMT9B TRPC1 TSC22D1 TSC22D3 TSEN2 TSHZ3 TSKU TSLP TSPAN14 TSPAN3 TSPAN5 TTC7B TTC8 TTC9C TTI1 TUBB1 TUBB2A TUBG2 TXNDC16 TXNDC5 TYMS UAP1 UBA2 UBAC2 UBAP2 UBD UBE2H UBE2J1 UBE2L6 UBE2Q2 UBR1 UBXN10 UCP2 UGT2A3 ULK2 UMOD UPK1B UROS USP24 USP31 USP32 USP40 USP43 USP6 UTP20 UVRAG VAPA VCAN VCP VLDLR VMO1 VMP1 VPS13B VPS37B VPS41 VSIG2 VSTM2L VTCN1 VWA5A WBP1L WBP4 WDFY3 WDR19 WDR47 WDR54 WDR62 WDR77 WDR86 WDR87 WFDC3 WIPI1 WNK1 XPNPEP1 ZBED8L ZBTB10 ZBTB16 ZBTB4 ZC3H15 ZC3H6 ZCCHC10 ZCWPW2 ZDHHC13 ZDHHC17 ZDHHC18 ZDHHC9 ZFTA ZHX3 ZNF100 ZNF132 ZNF232 ZNF25 ZNF285 ZNF286A ZNF317 ZNF319 ZNF326 ZNF335 ZNF337 ZNF410 ZNF426 ZNF445 ZNF462 ZNF565 ZNF569 ZNF57 ZNF608 ZNF618 ZNF652 ZNF683 ZNF708 ZNF763 ZNF800 ZNF843 ZSCAN18 ZSCAN31 ZXDB

Column: 1755-8794-5-27-S1.xlsx-report-FDR_txt-Symbol
Caption: Figure **1**  Additional file 1Table S1. Stat_analysis_results.xlsx (Microsoft Excel XLSX) Lists of genes found significantly changed in the statistical analysis  Click here for file
Genes (113): ADH1C ADRB2 AGR2 AHNAK2 AKR1C1 ANGPT1 ANKH ANKRA2 ANXA3 ARX AS3MT ATP6V0A4 BCL6 BIK BIN1 BIRC3 BTN3A3 C6 CARS1 CCDC80 CCDC81 CD55 CELF2 CH25H CHD3 CHMP4A CLDN7 CLDN8 CTSC CYP39A1 CYP4X1 DAPP1 DDIT4 DHRS9 DLL1 EFHD1 ELF3 EPDR1 ERBB4 FAM107A FKBP5 FOLH1 FXYD1 FYB2 GAS1 GLB1L3 GMPR GPX2 GRAMD2A GXYLT2 HIF3A HLA-A IFI27 IFI44 IRF9 IRX3 ISG20 JADE1 KLF9 LMO2 LRRC8D LYPD6B MDK MGLL MTSS1 MUC13 MYLK3 NFE2L1 PARVA PDK4 PER1 PFKFB2 PHACTR3 PIEZO2 PIM3 PKIB PLA1A PLAAT4 POLQ PRR15L RHEBL1 RHOBTB3 SCNN1A SEC14L5 SERPINB2 SIK1 SLA2 SLC16A14 SLC19A2 SLC23A1 SLC35D2 SLC51A SLC66A2 SLC6A1 SMAP2 SPTSSA SRD5A1 STARD13 SULT1E1 SULT2B1 TFCP2L1 TFEB TMPRSS4 TNS1 TRMT9B TSC22D3 UAP1 UBD UBE2H VSTM2L WBP1L WIPI1 ZNF608
